Paper: PMC9220834
Source: Rummagene, which extracts columns of genes from supplementary tables. Genes are given as human symbols even where the study used another organism, and not in the table's order.

Column: jciinsight-7-151353-s105.xlsx-PDO_proteome_lowes_v_highest_qu-Unnamed_0
Caption: Supplemental table 4
Genes (666): TSFM, DBNL, NOLC1, EIF1, AGAP3, TCOF1, SELENOI, CAPNS1, RABGGTA, ATP6V0D1, STK11, PPM1L, CCNH, GGCT, PPP1R8, ZFPM1, CENPB, ATP8B1, ISOC2, NDUFAF2, TARDBP, ARID2, SUPT16H, RAD21, ATP5IF1, PRKAA2, WDR55, KEAP1, ASH2L, PTBP1, SMARCE1, PGP, SMN1, RNF20, PYGL, BAG4, L2HGDH, EI24, YY1, TRA2B, PRORP, WDR54, HEXIM2, USP36, MAOA, SUDS3, EIF4A3, HNRNPAB, TMEM33, TADA2B, U2AF2, CAMK1, CDC5L, RCC1, ZNF511, SRSF7, AP1B1, SLC28A3, TIMM13, RRP9, FANCD2, ALDH1L2, C1R, SREK1, COX4I1, FPGT, RSRC1, USP5, TBC1D17, SNX17, SPATS2, SNRPD3, BAX, RPL18, MAPT, TBC1D24, SMU1, MVP, AIMP2, IAH1, EPB41L3, TSN, OAT, CES2, NUP133, CBR1, CC2D1B, POLDIP2, TMEM132A, WDR48, NDUFAF5, ALAD, PIN1, CPVL, FAS, ARMC10, ATP5PB, ARPC1A, MSH3, SRSF2, PUF60, TASOR2, TIGAR, PTPRK, DUSP3, PTRHD1, PXMP4, PRKDC, CLIC1, BRCC3, POMGNT2, DPP3, TBC1D30, SCAF1, HMG20B, SULT1A1, ANKS4B, UBXN6, CTDSPL2, NDC1, NAPG, BAK1, ZNF106, LARS2, SNRNP40, CLK3, PHF3, ELOA, NUP43, SNX12, B3GNT2, POU2F1, C6orf132, SELENOO, ERBB2, TAF5L, ZFC3H1, ERCC3, TPCN1, ITSN2, STAMBP, DMAC2, GRIPAP1, BAIAP2L2, ERC1, LARP4B, ANXA8, FAM120A, RBM10, IFNGR1, CBX5, UBQLN1, SEC11C, CYP20A1, DCTN2, AP4E1, RBMX, TSC22D4, VPS35, ZFAND1, GRAMD4, DPH6, PIP4K2A, RAB10, BABAM2, UBE2G2, RUVBL2, PTPRE, RBM15, CDH3, ARPC4, CYP4F12, ESYT2, TMEM59, COXFA4, BUD13, MBNL1, PPP6R2, PFDN6, COA6, CHLSN, HTATSF1, GEMIN6, EXOSC4, NDUFAF6, AHCYL2, CELF1, PIK3C2A, CENPH, NUP98, SMARCA4, PHPT1, ARHGAP39, TP53I3, GMPPA, WAPL, SSRP1, KGD4, CRYL1, DCAF1, CLASRP, COA4, OCLN, ANXA11, APOBEC3C, NUP37, YWHAQ, FAM185A, SNTB2, ACYP2, ABTB2, RB1CC1, NARS2, SRSF4, PHC2, AP1G2, BLM, FXN, SMARCB1, PLEKHA7, ARL2, SUB1, ANXA13, ATP6V1B2, RFC2, EYA3, GCC1, ARPC5L, ZMAT2, MKI67, CCDC51, PYCARD, MTERF3, RAD23B, BMI1, SLPI, FIS1, DBI, EPHB3, COMMD10, NFRKB, SYNE2, DSCC1, GBA1, ACOT9, RFC4, LZTS2, CACUL1, MYCBP, INPP1, GUK1, CWC15, SLC25A4, NPM3, ABCB6, NGRN, TIMM10, NSUN2, HSD11B2, EPS15L1, NRBF2, EIF4G2, CCDC134, KIF2A, JMY, MRPS12, TECR, STXBP5, NVL, SMARCC2, UIMC1, PABPN1, RFC1, CABLES1, RCC2, ATP6V1A, RBM25, SOX9, DCP2, PBRM1, GRPEL2, CLTB, TRMT11, STK32C, BRD7, MECR, PLP2, SRSF1, ACTR3, ATP6V1E1, SF1, ARIH2, GATAD2B, SLC7A5, NDUFB1, CHM, FOXRED1, MATR3, LGMN, MRPL10, RAN, ACIN1, ATP6V1F, CAPN2, SLC12A4, RUVBL1, HDAC3, CLCN3, MRPL46, ARID1A, RBM6, PPWD1, GUF1, ZFAND2B, MED16, NUP85, HOMER1, SARNP, HNF1B, ADAP1, TXLNG, ZDHHC17, HSPA9, NOL3, AAAS, TRIP10, BAG3, PARP14, UBR5, PLS3, CYP4F11, TAF8, ATOX1, HPS3, FOSL1, POLD1, BCL2L13, LEO1, GRN, RPSA, CLDN23, MTA1, DHX40, CTR9, ANK1, KIN, UNG, FAT1, FASTKD5, ME2, AKR1A1, ATAD5, MRTO4, WFS1, TCERG1, PITHD1, DNAJC1, RNF2, GLTP, HNRNPR, TOP2B, AP1M2, PARP4, ARPC2, SRSF6, SCAF11, MPG, RBM17, IK, MTRF1L, ECI1, RBM27, NCK2, PHKA1, PRPF39, L3MBTL3, UBQLN2, H1-4, ARSA, PRR15L, COX7A2, EXOC6B, HLTF, PEX11B, COMT, MICALL1, MED23, COMMD7, MIF, TATDN1, ATP6V1G1, FAM241A, PIGU, MAL2, SPRR3, RIOK2, ARL8A, ANXA3, DMAP1, RPUSD3, ENPP5, ACTL6A, COX15, GLG1, PITPNM1, PPCS, SLC38A1, SELENOH, FLOT2, CORO7, CLPX, FAM177A1, CHCHD2, FABP6, MMP15, SCAF4, MFAP1, SECISBP2L, NOP16, STXBP2, PTCD2, BLOC1S2, RSF1, GMEB1, RTRAF, HDAC1, SFSWAP, U2AF1, KDM1A, TAF9, PMM2, DCUN1D5, XIAP, EEF2, SLC26A2, HPS5, LYAR, ALDH6A1, GPT2, CBX8, CHMP3, TCEA1, TXN, AGTPBP1, AGFG2, CTNNAL1, NAGLU, ACTR10, NUP107, FOS, TRAF7, DCUN1D3, COMMD9, NME3, RFC3, FDXR, KMT2D, ARVCF, SMARCD1, MRPL52, TMEM50B, SMARCD2, LTN1, TCF7L2, ACP1, ARF5, DPF2, PPARG, SRXN1, ZBTB11, RCOR1, SMARCC1, B3GNT3, VMA22, CWC27, RDH14, NRBP1, PARL, USP48, IGF2BP2, MINDY2, VCL, MTCH1, CHMP6, MSLN, DCPH1, RPS21, LSM8, SLC44A2, MTMR6, S100A16, USP28, ACTR2, RSRC2, MYO1A, PARD3, URGCP, MTPAP, CMTM4, SESTD1, PSMD8, RBBP6, PIGQ, PRPF38A, MRPS18A, NBEAL1, CYP4F3, H4C1, GMIP, IVNS1ABP, KCNK1, HS1BP3, RAI14, XXYLT1, FKRP, IRGQ, ACTR1B, SNRNP70, MTDH, OSBPL3, MAVS, SNRPF, RANBP6, ENY2, NOPCHAP1, CC2D1A, RFC5, GAPDH, RTF1, SRRM1, DDX55, TYK2, KLK10, VPS29, CALCOCO2, MORF4L1, DCTD, PBDC1, TMEM167A, STAU2, NUP188, TIMMDC1, BCCIP, ITGB4, RAB14, MPDU1, AKT1, TFPT, COA3, CARMIL2, GINS1, CTBP2, DRG2, PRR12, RAB27B, NADSYN1, FKBP15, OXLD1, HNRNPUL2, VPS13A, WAC, ZNF592, NUP155, ZNRF2, SNRPA, NARF, ERICH5, HOOK2, SLC35E1, DCP1A, TSEN54, MTFR1L, MNAT1, NT5DC2, EIF4ENIF1, NUDT19, ARHGEF16, YEATS4, DDX23, NPM1, CBX4, FOXK2, ANKRD10, USP3, VRK1, AGK, ARPC1B, CAB39, GTF2H1, PAF1, CUTC, SHMT2, TSPAN6, PRC1, COX19, RPS12, IPO7, PLPP6, SH3GL1, YTHDC1, ZNF644, ATP6V1H, MED14, NUP160, RERE, TTC13, CPSF6, RBM8A, DCAF11, ALG2, MAN2B1, EED, TPR, TGS1, TANC2, PARP9, LRRFIP1, DCTN3, SNRPA1, PAWR, OSBPL8, RAD1, PDXP, MT-CO2, CTSL, POLRMT, EIF4EBP2, ARPC3, REXO4, KHDRBS1, DNTTIP1, SNW1, AK1, MAPK1, FAHD1, SRSF3, DLGAP4, DCUN1D1, PTPMT1, TRIM25, RABEP2, SMARCA5, SP1, LBR, HCFC1, ATPAF1, NSD2, SCARB1, SHROOM3, TP53BP1, TRIO, KPNA4, SPTY2D1, MUC3A, MTMR9, WDHD1, GRHL2, HEATR5B, TAF2, NOC4L, RRM2B, ITFG2, BRD8, GINS4, SHKBP1, MDN1
